Paper: PMC5958871
Source: Rummagene, which extracts columns of genes from supplementary tables. Genes are given as human symbols even where the study used another organism, and not in the table's order.

Column: mco-08-06-0719.nxml--Gene
Caption: gene. The primers used for CCAR1, TUBA1A, POLDIP2, SMARCA4 and SMARCB1 are listed in **Table I**  Quantitative polymerase chain reaction primer sequencesSMARCB1SMARCA4CCAR1TUBA1APOLDIP2GAPDH
Genes (6): CCAR1, GAPDH, POLDIP2, SMARCA4, SMARCB1, TUBA1A
